Paper: PMC4231469
Gene lists read by software from the paper's tables and supplementary files (Rummagene). Names were converted to human gene symbols, whatever the organism studied; row order is not kept.

Column: 1750-1172-8-172.nxml--Gene
Caption: are described in Table 1 and supplemental materials [Additional file 2 and Additional file **3**]  Summary of possible pathogenic mutationsACTG1POU4F3SLC26A5SIX1MYO7ACDH23PCDH15USH2A
Genes (8): CDH23 MYO7A SIX1 PCDH15 POU4F3 SLC26A5 USH2A ACTG1

Column: 1750-1172-8-172-S1.xlsx-supTable-Additional_file_1_The_84_genes_that_were_targeted_for_new-generation_sequencing
Caption: We selected coding exons and proximal flanking intronic sequences of 84 genes, including **1**  Additional file 1The 84 genes that were targeted for next-generation sequencing  Click here for file
Genes (60): SLC26A5 TJP2 DIABLO DIAPH1 TMC1 POU3F4 POU4F3 CDH23 CLDN14 GJB6 PRPS1 TECTA MYH9 GJB3 COCH MARVELD2 WHRN DIAPH3 LHFPL5 OTOA PTPRQ USH1C MYO3A TRIOBP LRTOMT MYO1A MSRB3 GSDME TMIE STRC KCNQ4 RDX ESPN MYO6 GRXCR1 HGF EYA4 PJVK GRHL2 GJB2 WFS1 COL11A2 SERPINB6 MYH14 TMPRSS3 SLC26A4 GIPC3 ACTG1 PCDH15 SMPX CCDC50 MYO7A OTOF ILDR1 TPRN GPSM2 LOXHD1 MYO15A CRYM ESRRB

Column: 1750-1172-8-172-S1.xlsx-supTable-Unnamed_5
Caption: We selected coding exons and proximal flanking intronic sequences of 84 genes, including **1**  Additional file 1The 84 genes that were targeted for next-generation sequencing  Click here for file
Genes (23): SIX1 PDZD7 SYMPK GJB5 EYA1 KCNE1 KCNQ1 COL4A5 COL9A1 CLRN1 GJB4 COL4A3 GJA1 NOG FOXI1 COL4A4 OPA1 SIX5 COL2A1 KCNJ10 COL11A1 USH2A USH1G

Column: 1750-1172-8-172-S1.xlsx-supTable-Unnamed_7
Caption: We selected coding exons and proximal flanking intronic sequences of 84 genes, including **1**  Additional file 1The 84 genes that were targeted for next-generation sequencing  Click here for file
Genes (11): USH1G COL2A1 KCNQ1 SIX5 COL11A1 CLRN1 USH2A COL9A1 GJA1 ADGRV1 KCNE1
